Paper: PMC4893419
Source: Rummagene, which extracts columns of genes from supplementary tables. Genes are given as human symbols even where the study used another organism, and not in the table's order.

Column: 12014_2016_9113_MOESM2_ESM.xlsx-Fulltryptic-Unnamed_1
Genes (859): A1BG, A2M, ABCC2, ABI3BP, ACAN, ACE, ACTA1, ACTBL2, ACTG1, ACTN1, ACTN4, ACTR2, ACTR3, ADA2, ADAMDEC1, ADAMTS13, ADAMTSL4, ADCK2, ADIPOQ, ADISSP, ADSS2, AFM, AGA, AGRN, AGT, AHSG, AK2, AK9, AKAP11, AKAP9, AKR1A1, AKR1B1, AKR1E2, ALAD, ALCAM, ALDOA, ALDOB, ALDOC, AMBP, AMY2B, ANG, ANKDD1A, ANKRD6, ANPEP, ANXA1, ANXA2, ANXA3, AOC3, AOX1, APCS, APEX1, APOA1, APOA2, APOA4, APOB, APOBR, APOC3, APOD, APOE, APOH, APOL1, ARF1, ARFIP1, ARG1, ARHGAP45, ARHGDIA, ARHGDIB, ARHGEF12, ARHGEF17, ARL8A, ARPC1B, ARPC2, ARPC3, ARPC4, ARPC5, ATAD3B, ATP6V1A, ATRN, AXL, AZGP1, AZU1, BASP1, BCHE, BIN2, BLMH, BPI, BPIFA1, BROX, BST1, BTD, C12orf60, C1QA, C1QB, C1QC, C1QTNF3, C1R, C1RL, C1S, C2, C2orf78, C3, C4A, C4B, C4BPA, C4BPB, C5, C6, C7, C8A, C8B, C8G, C9, CACNA2D1, CADM3, CALM3, CALML3, CALML5, CALR, CAMP, CAP1, CAPG, CAPN1, CAPNS1, CAPZA1, CAPZA2, CAPZB, CARD11, CASP14, CAT, CBX3, CCDC80, CCDC81, CCN2, CD109, CD14, CD163, CD177, CD248, CD300A, CD4, CD44, CD55, CD59, CD5L, CD93, CDA, CDC37, CDH1, CDH13, CDH5, CDH6, CDV3, CEMIP, CFAP184, CFB, CFD, CFH, CFHR1, CFHR2, CFHR3, CFHR4, CFHR5, CFI, CFL1, CFP, CHGA, CHI3L1, CHI3L2, CHIT1, CHL1, CILP, CLC, CLEC3B, CLIC1, CLSTN1, CLTB, CLTC, CLU, CNDP1, CNTN1, CNTN4, COL12A1, COL14A1, COL15A1, COL18A1, COL1A1, COL1A2, COL3A1, COL5A1, COL6A1, COL6A2, COL6A3, COLEC10, COLEC11, COMP, CORO1A, CORO1C, COTL1, CP, CPB2, CPN1, CPN2, CPPED1, CR2, CRACR2A, CREG2, CRISP3, CRTAC1, CSF1, CSF1R, CSPG4, CST3, CST6, CSTA, CSTB, CTHRC1, CTSB, CTSF, CTSH, CTSS, CTSZ, CUX1, CYCS, CYP2U1, CYRIB, CZIB, DAG1, DBH, DBI, DBNL, DCD, DCN, DDAH2, DDR2, DDX19B, DEFA1B, DKK3, DNAH14, DNAH2, DNAH5, DOCK1, DPP3, DPP4, DPT, DPYSL2, DSC1, DSC2, DSG1, DSG2, DSP, DTD2, ECI1, ECM1, EDF1, EEF1A1, EEF1D, EEF2, EFEMP1, EFHD2, EIF3B, EIF3H, EIF4G3, ELANE, EMILIN2, ENO1, EPHA4, ERAP1, ESAM, EWSR1, EZR, F10, F11, F12, F13A1, F13B, F2, F5, F9, FABP5, FAH, FAM107B, FAM186B, FAM3C, FAM89A, FAP, FBLN1, FBP1, FBXL14, FBXL20, FCGBP, FCGR2A, FCGR3A, FCGR3B, FCN3, FERMT3, FETUB, FGA, FGB, FGG, FGL2, FKBP1A, FLG2, FLNA, FLT4, FN1, FREM3, FSTL1, FTH1, FTL, FUCA2, FUS, G6PD, GAA, GAPDH, GASK1B, GBE1, GC, GCA, GCN1, GDI1, GDI2, GGCT, GGH, GLIPR2, GLOD4, GLRA1, GLUL, GLYATL3, GMFG, GNAI2, GNPTG, GOLGB1, GOLM1, GOT1, GP1BA, GPI, GPLD1, GPNMB, GPX3, GRB2, GRN, GSN, GSR, GSTO1, GSTP1, GTF2E1, GYG1, H1-0, H1-2, H1-3, H1-4, H1-5, H2AC14, H2BC5, H3C1, H4C1, H6PD, HABP2, HAGH, HAPLN1, HAPLN3, HBB, HCLS1, HDGF, HDGFL2, HEATR5B, HEBP2, HEG1, HGF, HGFAC, HK3, HLA-A, HLA-B, HMGB2, HMGCR, HMGN2, HNRNPA1, HNRNPA2B1, HNRNPAB, HNRNPD, HNRNPF, HNRNPK, HNRNPM, HNRNPU, HOOK1, HOXC5, HP, HPR, HPRT1, HPSE2, HPX, HRG, HRNR, HSD3B1, HSFY1, HSP90AA1, HSP90AB1, HSP90B1, HSPA1B, HSPA4, HSPA5, HSPA8, HSPB1, HSPG2, HTRA1, HYOU1, ICAM1, ICOSLG, IFI16, IGDCC4, IGF2R, IGFALS, IGFBP2, IGFBP3, IGFBP4, IGFBP5, IGFBP6, IGFBP7, IGLL5, IL1RAP, IL36G, ILF2, IQGAP1, ITGA5, ITGAM, ITGB1, ITGB2, ITIH1, ITIH2, ITIH3, ITIH4, ITSN1, JAKMIP3, JCHAIN, JMY, JUP, KCTD12, KIAA1549L, KLKB1, KMT5B, KNG1, KPNB1, KRT1, KRT10, KRT2, KRT6B, KRT77, KRT9, LAIR1, LAMA5, LAMB1, LAMC1, LAP3, LASP1, LATS2, LBP, LCAT, LCN1, LCN2, LCP1, LDHA, LDHB, LECT2, LGALS1, LGALS3, LGALS3BP, LGR6, LILRA3, LILRB1, LILRB2, LMNA, LMNB1, LPA, LRG1, LRP1, LRRC8B, LRRFIP1, LRRK2, LRRN4, LRTM3, LSP1, LTA4H, LTBP1, LTBP2, LUM, LYNX1, LYPD3, LYST, LYVE1, MACROH2A1, MAN1A1, MAP2K1, MAPK1, MAPRE1, MARCKS, MARCKSL1, MARCO, MASP1, MASP2, MB21D2, MBD1, MBL2, MCAM, MDH1, MDH2, MED23, MEGF8, MIF, MINPP1, MMP1, MMP2, MMP3, MMP8, MMP9, MNDA, MNMIP1, MORN1, MPO, MRC2, MRGPRX2, MSLN, MSN, MST1, MTPN, MUCL1, MXRA5, MYH9, MYL12A, MYL6, MYO5A, MYO5B, MYOT, N4BP2, NACA, NADK, NAGK, NAGLU, NAP1L4, NAPRT, NCAM1, NCAM2, NCF1, NCF2, NCF4, NEB, NENF, NEO1, NHERF1, NID2, NIT2, NLGN4Y, NME1, NME2, NOL7, NOTCH2, NPC2, NPEPPS, NQO2, NRCAM, NRP1, NRP2, NSFL1C, NUCB1, NUDT5, OAF, OGT, OIT3, OLFM1, OMD, ORM1, ORM2, OSMR, OSTF1, OTUB1, P4HB, PADI2, PAFAH1B1, PAFAH1B2, PAK2, PARG, PARK7, PAXX, PCBP2, PCDH12, PCMT1, PCNP, PCOLCE, PDC, PDCD1LG2, PDCD6IP, PDGFRB, PDIA3, PDIA4, PDIA6, PEAR1, PEBP1, PEBP4, PEPD, PFDN1, PFN1, PGAM1, PGD, PGK1, PGK2, PGLS, PGLYRP1, PGLYRP2, PGM1, PGM2, PI16, PILRA, PIP, PKM, PLBD1, PLCB4, PLEC, PLG, PLIN3, PLTP, PLXDC2, PLXNB1, PLXNB2, PMFBP1, PNP, POLK, POLN, PON1, PON3, POSTN, POTEE, PPIA, PPIB, PPP4R3B, PPP6R1, PRAM1, PRCP, PRDX2, PRDX6, PREP, PRG4, PRKCE, PRKCH, PROC, PROCR, PROS1, PRPF18, PRPF8, PRSS2, PRSS3, PRTN3, PSMA1, PSMA2, PSMA3, PSMA4, PSMA5, PSMA6, PSMA7, PSMB1, PSMB10, PSMB2, PSMB3, PSMB4, PSMB5, PSMB6, PSMB7, PSMB8, PSMB9, PSMD11, PSMD2, PSME1, PSME2, PTGDS, PTMA, PTMS, PTPN6, PTPRF, PTPRG, PTPRJ, PTPRM, PTPRS, PVR, PYCARD, PYGL, PZP, QDPR, QSOX1, RAB7A, RAC2, RARRES2, RBBP4, RCSD1, RECQL, REG1B, RHOG, RNASE1, RNASE2, RNASE4, RNASE7, RNASET2, RNH1, RNPEP, ROBO1, ROBO4, RPIA, RPL13, RPL29, RPS15, RRBP1, RTN4RL2, RTRAF, S100A11, S100A6, S100A7, S100A8, S100A9, S100P, SAA4, SBSN, SCN7A, SDC1, SDCBP, SDF4, SDK1, SDK2, SEL1L3, SELENOP, SELL, SEMA4A, SERBP1, SERPINA1, SERPINA10, SERPINA12, SERPINA3, SERPINA4, SERPINA5, SERPINA6, SERPINA7, SERPINB1, SERPINB10, SERPINB3, SERPINB6, SERPIND1, SERPINF1, SERPINF2, SERPING1, SH3BGRL, SH3BGRL3, SHBG, SHC1, SHROOM4, SIGLEC14, SIGLEC9, SIRPA, SIRPB1, SLC26A2, SLC38A10, SLC3A2, SLPI, SNED1, SNRNP200, SNRPD3, SOD1, SOD3, SPARCL1, SPEN, SPINK5, SPP1, SPP2, SPTAN1, SPTBN1, SSB, SSC5D, STIP1, STMN1, STRA6, SUMO2, SVIL, SYNE1, SZT2, TAGLN2, TALDO1, TCN1, TFRC, TGFBI, TGM3, TGOLN2, THBS1, THBS2, THBS3, THBS4, THNSL2, TIMD4, TIMP1, TIMP2, TKT, TLN1, TMSB10, TMSB4X, TNC, TNFAIP6, TNFRSF1B, TNXB, TOE1, TPI1, TPM1, TPM3, TPM4, TRAP1, TRHDE, TRIM77, TSN, TTK, TTN, TTR, TUBA1A, TUBB1, TXN, TXNDC17, TXNDC5, TYMP, UBA1, UBB, UBE2N, UBN1, UBQLN2, UGP2, UNC13D, USH1C, VASN, VASP, VAT1, VCAM1, VCAN, VCL, VCP, VIM, VNN1, VPS26A, VPS29, VRK1, VSIG4, VTA1, VTN, VWA2, VWF, WARS1, WAS, WDR1, WFDC2, XRCC5, YWHAB, YWHAE, YWHAG, YWHAH, YWHAQ, YWHAZ, ZDHHC11, ZNF35, ZYX

Column: 12014_2016_9113_MOESM2_ESM.xlsx-Semitryptic-Genesymbol
Genes (586): A1BG, A2M, ABI3BP, ACAN, ACTB, ACTG1, ACTN1, ACTN4, ACTR2, ACTR3, ADAMDEC1, ADAMTS13, ADIPOQ, ADSS2, AFM, AGT, AHSG, AKR1A1, ALCAM, ALDOA, ALDOB, ALDOC, AMBP, AMY2B, ANPEP, ANXA1, ANXA3, AOC3, APC, APCS, APOA1, APOA2, APOA4, APOB, APOBR, APOC3, APOD, APOE, APOH, APOL1, ARFIP1, ARG1, ARHGDIA, ARHGDIB, ARPC1B, ARPC3, ARPC4, ARPC5, ATP2C1, ATP6V1A, ATP6V1G2, ATRN, AZGP1, AZU1, BASP1, BCHE, BPI, BROX, BST1, BTD, C1QA, C1QB, C1QC, C1R, C1RL, C1S, C2, C3, C4B, C4BPA, C5, C6, C7, C8A, C8B, C8G, C9, CACNA2D1, CADM3, CALM3, CALML3, CAMP, CAMSAP3, CAP1, CAPG, CAPZA1, CAPZB, CASP14, CBX3, CCDC110, CCDC158, CCDC80, CCN2, CD109, CD14, CD163, CD248, CD300A, CD44, CD59, CD5L, CD93, CDA, CDH1, CDH13, CDH5, CDRT15L2, CEP41, CFB, CFD, CFH, CFHR1, CFHR2, CFHR3, CFHR4, CFHR5, CFI, CFL1, CFP, CHI3L1, CHIT1, CHL1, CILP, CLC, CLEC3B, CLIC1, CLSTN1, CLU, CNTN1, CNTN4, COL15A1, COL18A1, COL1A1, COL1A2, COL2A1, COL3A1, COL5A1, COL6A1, COL6A3, COLEC10, COMP, CORO1A, CP, CPB2, CPN1, CPN2, CPPED1, CRISP3, CRTAC1, CSF1R, CSPG4, CSPP1, CST3, CST6, CSTA, CSTB, CTSB, CTSC, CTSS, CTSZ, CYP2C19, CYRIB, DAG1, DBH, DBI, DBNL, DCD, DCN, DEFA1B, DKK3, DNAH1, DNAH3, DPP3, DPT, DPYSL2, DSC1, DSC2, DSG1, DSG2, DSP, ECM1, EEF1A1, EFEMP1, EFHD2, EIF3B, EIF3H, EMB, ENO1, EPG5, ERLEC1, ESAM, EZR, F10, F11, F12, F13B, F2, F9, FABP5, FAM3C, FBLN1, FBP1, FBXL13, FBXW8, FCGBP, FCGR2B, FCGR3A, FCN3, FERMT3, FETUB, FGA, FGB, FGG, FGL2, FIRRM, FLG2, FLNA, FN1, FSTL1, FTH1, FTL, FUS, G6PD, GAPDH, GC, GCA, GDI1, GDI2, GGH, GLIPR2, GLOD4, GMFG, GOLM1, GOT1, GP1BA, GPI, GPLD1, GPX3, GSR, GSTO1, GYG1, H1-0, H1-2, H1-3, H1-4, H1-5, H2AC14, H2BC5, H3-5, H4C1, H6PD, HABP2, HAPLN1, HAUS6, HCLS1, HEG1, HEPHL1, HGFAC, HK3, HLA-B, HLA-C, HMGN1, HMGN2, HNRNPAB, HNRNPD, HNRNPM, HP, HPR, HPRT1, HPX, HRG, HRNR, HSP90AA1, HSP90AB1, HSP90B1, HSPA1B, HSPA5, HSPA8, HSPG2, HTRA1, ICAM1, ICOSLG, IFNAR2, IGF2R, IGFALS, IGFBP2, IGFBP3, IGFBP4, IGFBP6, IGFBP7, IGLL1, IGLL5, IL1RAP, INPP5F, IRS4, ITGAM, ITGB1, ITGB2, ITIH1, ITIH2, ITIH3, ITIH4, JAK3, JCHAIN, JUP, KCNC3, KCTD12, KCTD13, KIF1B, KLKB1, KNG1, KPNB1, KRT1, KRT10, KRT14, KRT16, KRT2, KRT5, KRT6A, KRT6B, KRT74, KRT77, KRT9, LAIR1, LAMA5, LAMC1, LAP3, LBP, LCAT, LCN2, LCP1, LDHA, LDHB, LGALS1, LGALS3BP, LGI1, LMNA, LMNB1, LPA, LRG1, LRP1, LRRC8E, LRRFIP1, LTA4H, LTV1, LUM, LYNX1, LYVE1, MACROH2A1, MAN1A1, MAPK1, MARCKS, MASP1, MASP2, MBL2, MCAM, MDH1, MICALL2, MIF, MMP1, MMP2, MMP3, MMP9, MNDA, MPO, MRC2, MSN, MST1, MTPN, MXRA5, MYH9, MYL12A, MYL6, NADK, NAGLU, NCAM1, NCF1, NCF2, NECTIN1, NEO1, NHERF1, NME2, NPC2, NRP1, NRP2, NRXN3, NUDT5, NYNRIN, OAF, ORM1, ORM2, OSTF1, P4HB, PAFAH1B2, PAK2, PARD3B, PARK7, PAXX, PCOLCE, PDCD6IP, PDIA3, PDIA4, PEBP1, PEBP4, PEPD, PFN1, PGAM1, PGD, PGK1, PGLYRP1, PGLYRP2, PGM1, PI16, PIGR, PIP, PKM, PLBD1, PLEC, PLG, PLIN3, PLPP7, PLTP, PLXDC2, PLXNB1, PNP, PON1, POSTN, PPIB, PRG4, PRKCE, PROC, PROM1, PROS1, PSMA1, PSMA2, PSMA3, PSMA4, PSMA5, PSMA6, PSMA8, PSMB1, PSMB10, PSMB2, PSMB3, PSMB6, PSMB8, PSMB9, PSMD11, PSME1, PTGDS, PTMA, PTMS, PTPRG, PTPRJ, PTPRS, PVR, PYGL, PZP, QSOX1, RAC2, RAD18, RARRES2, RBBP4, RCSD1, REG1B, RNASE1, RNASE4, RNASET2, RNH1, RPLP2, RRBP1, RTN4RL2, S100A6, S100A7, S100A8, S100A9, S100P, SAA4, SBSN, SELENOP, SELL, SERBP1, SERPINA1, SERPINA10, SERPINA3, SERPINA4, SERPINA5, SERPINA6, SERPINA7, SERPINB1, SERPINB10, SERPINB4, SERPINB6, SERPIND1, SERPINF1, SERPINF2, SERPING1, SETX, SH3BGRL, SH3BGRL3, SHBG, SIGLEC9, SIRPA, SLC25A11, SLC25A31, SLC38A10, SLC45A1, SLC9A8, SLURP1, SNAPC3, SNRPD3, SNX1, SOD3, SOX8, SPARCL1, SPHKAP, SPP1, SPTBN1, SSC5D, SSH1, STAT2, STATH, STMN1, STON1, SUMO2, TAGLN2, TALDO1, TCN1, TGFBI, TGM3, TGOLN2, THBS3, THBS4, THOC5, TIGAR, TIMD4, TIMP1, TIMP2, TKT, TLN1, TMSB10, TMSB4X, TNC, TNFAIP6, TNFRSF1B, TNXB, TPI1, TPM3, TPM4, TRPV3, TSN, TSR1, TSSK6, TTR, TUBA1A, UBA1, UBB, UBQLN2, UGP2, VASN, VASP, VAT1, VCAM1, VCAN, VCL, VCP, VIM, VNN1, VPS29, VSIG4, VTN, VWF, WARS1, WAS, WDR1, WFDC2, XRCC5, YWHAB, YWHAE, YWHAG, YWHAH, YWHAQ, YWHAZ, ZNF823, ZSCAN29, ZYX

Column: 12014_2016_9113_MOESM3_ESM.xlsx-Sheet1-Unnamed_1
Genes (934): A1BG, A2M, ABCC2, ABI3BP, ACAN, ACE, ACTA1, ACTB, ACTBL2, ACTG1, ACTN1, ACTN4, ACTR2, ACTR3, ADA2, ADAMDEC1, ADAMTS13, ADAMTSL4, ADCK2, ADIPOQ, ADISSP, ADSS2, AFM, AGA, AGRN, AGT, AHSG, AK2, AK9, AKAP11, AKAP9, AKR1A1, AKR1B1, AKR1E2, ALAD, ALCAM, ALDOA, ALDOB, ALDOC, AMBP, AMY2B, ANG, ANKDD1A, ANKRD6, ANPEP, ANXA1, ANXA2, ANXA3, AOC3, AOX1, APC, APCS, APEX1, APOA1, APOA2, APOA4, APOB, APOBR, APOC3, APOD, APOE, APOH, APOL1, ARF1, ARFIP1, ARG1, ARHGAP45, ARHGDIA, ARHGDIB, ARHGEF12, ARHGEF17, ARL8A, ARPC1B, ARPC2, ARPC3, ARPC4, ARPC5, ATAD3B, ATP2C1, ATP6V1A, ATP6V1G2, ATRN, AXL, AZGP1, AZU1, BASP1, BCHE, BIN2, BLMH, BPI, BPIFA1, BROX, BST1, BTD, C12orf60, C1QA, C1QB, C1QC, C1QTNF3, C1R, C1RL, C1S, C2, C2orf78, C3, C4A, C4B, C4BPA, C4BPB, C5, C6, C7, C8A, C8B, C8G, C9, CACNA2D1, CADM3, CALM3, CALML3, CALML5, CALR, CAMP, CAMSAP3, CAP1, CAPG, CAPN1, CAPNS1, CAPZA1, CAPZA2, CAPZB, CARD11, CASP14, CAT, CBX3, CCDC110, CCDC158, CCDC80, CCDC81, CCN2, CD14, CD163, CD177, CD248, CD300A, CD4, CD44, CD55, CD59, CD5L, CD93, CDA, CDC37, CDH1, CDH13, CDH5, CDH6, CDRT15L2, CDV3, CEMIP, CEP41, CFAP184, CFB, CFD, CFH, CFHR1, CFHR2, CFHR3, CFHR4, CFHR5, CFI, CFL1, CFP, CHGA, CHI3L1, CHI3L2, CHIT1, CHL1, CILP, CLC, CLEC3B, CLIC1, CLSTN1, CLTB, CLTC, CLU, CNDP1, CNTN1, CNTN4, COL12A1, COL14A1, COL15A1, COL18A1, COL1A1, COL1A2, COL2A1, COL3A1, COL5A1, COL6A1, COL6A2, COL6A3, COLEC10, COLEC11, COMP, CORO1A, CORO1C, COTL1, CP, CPB2, CPN1, CPN2, CPPED1, CR2, CRACR2A, CREG2, CRISP3, CRTAC1, CSF1, CSF1R, CSPG4, CSPP1, CST3, CST6, CSTA, CSTB, CTHRC1, CTSB, CTSC, CTSF, CTSH, CTSS, CTSZ, CUX1, CYCS, CYP2C19, CYP2U1, CYRIB, CZIB, DAG1, DBH, DBI, DBNL, DCD, DCN, DDAH2, DDR2, DDX19B, DEFA1B, DKK3, DNAH1, DNAH14, DNAH2, DNAH3, DNAH5, DOCK1, DPP3, DPP4, DPT, DPYSL2, DSC1, DSC2, DSG1, DSG2, DSP, DTD2, ECI1, ECM1, EDF1, EEF1A1, EEF1D, EEF2, EFEMP1, EFHD2, EIF3B, EIF3H, EIF4G3, ELANE, EMB, EMILIN2, ENO1, EPG5, EPHA4, ERAP1, ERLEC1, ESAM, EWSR1, EZR, F10, F11, F12, F13A1, F13B, F2, F5, F9, FABP5, FAH, FAM107B, FAM186B, FAM3C, FAM89A, FAP, FBLN1, FBP1, FBXL13, FBXL14, FBXL20, FBXW8, FCGBP, FCGR2A, FCGR2B, FCGR3A, FCGR3B, FCN3, FERMT3, FETUB, FGA, FGB, FGG, FGL2, FIRRM, FKBP1A, FLG2, FLNA, FLT4, FN1, FREM3, FSTL1, FTH1, FTL, FUCA2, FUS, G6PD, GAA, GAPDH, GASK1B, GBE1, GC, GCA, GCN1, GDI1, GDI2, GGCT, GGH, GLIPR2, GLOD4, GLRA1, GLUL, GLYATL3, GMFG, GNAI2, GNPTG, GOLGB1, GOLM1, GOT1, GP1BA, GPI, GPLD1, GPNMB, GPX3, GRB2, GRN, GSN, GSR, GSTO1, GSTP1, GTF2E1, GYG1, H1-0, H1-2, H1-3, H1-4, H1-5, H2AC14, H2BC5, H3-5, H3C1, H4C1, H6PD, HABP2, HAGH, HAPLN1, HAPLN3, HAUS6, HBB, HCLS1, HDGF, HDGFL2, HEATR5B, HEBP2, HEG1, HEPHL1, HGF, HGFAC, HK3, HLA-A, HLA-B, HLA-C, HMGB2, HMGCR, HMGN1, HMGN2, HNRNPA1, HNRNPA2B1, HNRNPAB, HNRNPD, HNRNPF, HNRNPK, HNRNPM, HNRNPU, HOOK1, HOXC5, HP, HPR, HPRT1, HPSE2, HPX, HRG, HRNR, HSD3B1, HSFY1, HSP90AA1, HSP90AB1, HSP90B1, HSPA1B, HSPA4, HSPA5, HSPA8, HSPB1, HSPG2, HTRA1, HYOU1, ICAM1, ICOSLG, IFI16, IFNAR2, IGDCC4, IGF2R, IGFALS, IGFBP2, IGFBP3, IGFBP4, IGFBP5, IGFBP6, IGFBP7, IGLL1, IGLL5, IL1RAP, IL36G, ILF2, INPP5F, IQGAP1, IRS4, ITGA5, ITGAM, ITGB1, ITGB2, ITIH1, ITIH2, ITIH3, ITIH4, ITSN1, JAK3, JAKMIP3, JCHAIN, JMY, JUP, KCNC3, KCTD12, KCTD13, KIAA1549L, KIF1B, KLKB1, KMT5B, KNG1, KPNB1, KRT1, KRT10, KRT14, KRT16, KRT2, KRT5, KRT6A, KRT6B, KRT74, KRT77, KRT9, LAIR1, LAMA5, LAMB1, LAMC1, LAP3, LASP1, LATS2, LBP, LCAT, LCN1, LCN2, LCP1, LDHA, LDHB, LECT2, LGALS1, LGALS3, LGALS3BP, LGI1, LGR6, LILRA3, LILRB1, LILRB2, LMNA, LMNB1, LPA, LRG1, LRP1, LRRC8B, LRRC8E, LRRFIP1, LRRK2, LRRN4, LRTM3, LSP1, LTA4H, LTBP1, LTBP2, LTV1, LUM, LYNX1, LYPD3, LYST, LYVE1, MACROH2A1, MAN1A1, MAP2K1, MAPK1, MAPRE1, MARCKS, MARCKSL1, MARCO, MASP1, MASP2, MB21D2, MBD1, MBL2, MCAM, MDH1, MDH2, MED23, MEGF8, MICALL2, MIF, MINPP1, MMP1, MMP2, MMP3, MMP8, MMP9, MNDA, MNMIP1, MORN1, MPO, MRC2, MRGPRX2, MSLN, MSN, MST1, MTPN, MUCL1, MXRA5, MYH9, MYL12A, MYL6, MYO5A, MYO5B, MYOT, N4BP2, NACA, NADK, NAGK, NAGLU, NAP1L4, NAPRT, NCAM1, NCAM2, NCF1, NCF2, NCF4, NEB, NECTIN1, NENF, NEO1, NHERF1, NID2, NIT2, NLGN4Y, NME1, NME2, NOL7, NOTCH2, NPC2, NPEPPS, NQO2, NRCAM, NRP1, NRP2, NRXN3, NSFL1C, NUCB1, NUDT5, NYNRIN, OAF, OGT, OIT3, OLFM1, OMD, ORM1, ORM2, OSMR, OSTF1, OTUB1, P4HB, PADI2, PAFAH1B1, PAFAH1B2, PAK2, PARD3B, PARG, PARK7, PAXX, PCBP2, PCDH12, PCMT1, PCNP, PCOLCE, PDC, PDCD1LG2, PDCD6IP, PDGFRB, PDIA3, PDIA4, PDIA6, PEAR1, PEBP1, PEBP4, PEPD, PFDN1, PFN1, PGAM1, PGD, PGK1, PGK2, PGLS, PGLYRP1, PGLYRP2, PGM1, PGM2, PI16, PIGR, PILRA, PIP, PKM, PLBD1, PLCB4, PLEC, PLG, PLIN3, PLPP7, PLTP, PLXDC2, PLXNB1, PLXNB2, PMFBP1, PNP, POLK, POLN, PON1, PON3, POSTN, POTEE, PPIA, PPIB, PPP4R3B, PPP6R1, PRAM1, PRCP, PRDX2, PRDX6, PREP, PRG4, PRKCE, PRKCH, PROC, PROCR, PROM1, PROS1, PRPF18, PRPF8, PRSS2, PRSS3, PRTN3, PSMA1, PSMA2, PSMA3, PSMA4, PSMA5, PSMA6, PSMA7, PSMA8, PSMB1, PSMB10, PSMB2, PSMB3, PSMB4, PSMB5, PSMB6, PSMB7, PSMB8, PSMB9, PSMD11, PSMD2, PSME1, PSME2, PTGDS, PTMA, PTMS, PTPN6, PTPRF, PTPRG, PTPRJ, PTPRM, PTPRS, PVR, PYCARD, PYGL, PZP, QDPR, QSOX1, RAB7A, RAC2, RAD18, RARRES2, RBBP4, RCSD1, RECQL, REG1B, RHOG, RNASE1, RNASE2, RNASE4, RNASE7, RNASET2, RNH1, RNPEP, ROBO1, ROBO4, RPIA, RPL13, RPL29, RPLP2, RPS15, RRBP1, RTN4RL2, RTRAF, S100A11, S100A6, S100A7, S100A8, S100A9, S100P, SAA4, SBSN, SCN7A, SDC1, SDCBP, SDF4, SDK1, SDK2, SEL1L3, SELENOP, SELL, SEMA4A, SERBP1, SERPINA1, SERPINA10, SERPINA12, SERPINA3, SERPINA4, SERPINA5, SERPINA6, SERPINA7, SERPINB1, SERPINB10, SERPINB3, SERPINB4, SERPINB6, SERPIND1, SERPINF1, SERPINF2, SERPING1, SETX, SH3BGRL, SH3BGRL3, SHBG, SHC1, SHROOM4, SIGLEC14, SIGLEC9, SIRPA, SIRPB1, SLC25A11, SLC25A31, SLC26A2, SLC38A10, SLC3A2, SLC45A1, SLC9A8, SLPI, SLURP1, SNAPC3, SNED1, SNRNP200, SNRPD3, SNX1, SOD1, SOD3, SOX8, SPARCL1, SPEN, SPHKAP, SPINK5, SPP1, SPP2, SPTAN1, SPTBN1, SSB, SSC5D, SSH1, STAT2, STATH, STIP1, STMN1, STON1, STRA6, SUMO2, SVIL, SYNE1, SZT2, TAGLN2, TALDO1, TCN1, TFRC, TGFBI, TGM3, TGOLN2, THBS1, THBS2, THBS3, THBS4, THNSL2, THOC5, TIGAR, TIMD4, TIMP1, TIMP2, TKT, TLN1, TMSB10, TMSB4X, TNC, TNFAIP6, TNFRSF1B, TNXB, TOE1, TPI1, TPM1, TPM3, TPM4, TRAP1, TRHDE, TRIM77, TRPV3, TSN, TSR1, TSSK6, TTK, TTN, TTR, TUBA1A, TUBB1, TXN, TXNDC17, TXNDC5, TYMP, UBA1, UBB, UBE2N, UBN1, UBQLN2, UGP2, UNC13D, USH1C, VASN, VASP, VAT1, VCAM1, VCAN, VCL, VCP, VIM, VNN1, VPS26A, VPS29, VRK1, VSIG4, VTA1, VTN, VWA2, VWF, WARS1, WAS, WDR1, WFDC2, XRCC5, YWHAB, YWHAE, YWHAG, YWHAH, YWHAQ, YWHAZ, ZDHHC11, ZNF35, ZNF823, ZSCAN29, ZYX
